Source: Rummagene, which extracts columns of genes from supplementary tables. Genes are given as human symbols even where the study used another organism, and not in the table's order.

Genes (342): WT1, LEF1, NFKB1, NFE2L1, TCF4, IRF4, TGIF1, LHX2, HOXA3, FLI1, MYF5, TFAP2C, NFE2L2, TP73, MESP2, SOX3, ETV4, ZIC3, KLF11, CUX1, HEY2, SMAD2, AHR, FOSB, TFAP2E, GCM1, HNF1B, CLOCK, FOXM1, NR3C1, PAX8, SNAI1, KLF2, THRB, KLF12, MYOG, NR1H2, HSF2, MAFF, ZFP91, KLF17, SOX10, USF2, NR1H3, ZBTB48, PPARA, PARP1, MXD4, SOX5, SP4, NR3C2, TBX4, IRF9, TCF3, MEF2C, GTF2I, MAF, SP1, SP2, TCF21, IRF1, MXI1, MAFB, SOX13, IRF8, ZNF281, NFIC, YY1, RXRA, BMAL2, MYC, BACH2, MITF, TBXT, SRY, EMX2, ZNF174, SOX15, JUN, BHLHE41, HDAC2, THRA, PAX4, BRCA2, FOXJ1, E2F2, MZF1, XPA, STAT6, KLF10, HOXB2, SCRT1, BMAL1, IKZF1, ASCL2, SREBF1, FOXF2, KLF7, BCL6, RARA, TEAD4, GCM2, SOX4, HSF1, ESRRA, RXRG, EGR2, RXRB, TP53, NFATC2, TP63, TFCP2, BATF, TFAP2D, SOX8, ERF, VDR, GATA1, FOXD3, FOXA2, PGR, FOXH1, ATF6B, MEF2A, MAFG, DDX20, HES1, NR5A2, SIRT6, KLF8, BHLHA15, SNAI3, RAD21, HNF1A, TCF7L2, SNAI2, TFAP2B, XBP1, ATOH1, GLI2, FOXO3, PPARG, MAX, RELB, NFIX, KLF13, KLF15, SRF, FOXF1, NFYB, ZBTB7C, EN1, MXD1, NFE2L3, HOXA13, SMAD4, FOXO4, MEIS1, SOX9, SOX1, ZNF76, GLIS3, RFX5, SOX21, SMAD1, ELF3, BACH1, RBPJ, ZBTB5, ASCL1, RFX3, SOX18, ZIC2, FOXO1, CEBPB, PAX2, CDX1, NR2F1, EP300, NHLH2, CEBPA, GLIS2, NR4A2, GTF3C2, ZBTB21, SCRT2, FOXA3, MAFK, JUND, GLIS1, SOX2, ESR2, TFEB, ZNF462, KLF1, NR1H4, HNF4A, BCL3, KLF6, E2F1, HEY1, SALL2, GATA4, FOXP3, JUNB, HLTF, SOX17, RARB, ETS2, MYOD1, USF1, E2F3, POU5F1, CTNNB1, DLX3, SOX11, HAND2, RUNX3, FOS, KLF5, NR1I2, ATF6, TBX21, SOX7, TFAP2A, NR5A1, TAF1, GLI3, RUNX1, ATF3, NR4A1, FIGLA, HDAC1, ILF3, SIN3A, TBX5, IRF2, STAT1, ELK1, CTCF, KLF16, NFATC3, PAX6, AR, EGR3, KLF4, TCF7, ETV5, CDX2, SMARCC2, GLI1, TFAP4, NFE2, PHB1, FOXA1, PPARD, RARG, LCORL, PAX1, SOX30, ZBTB17, HNF4G, NFIA, ZIC1, ETV1, TWIST1, ETV7, TRIM28, MXD3, TAL2, SP3, NCOA2, DIDO1, HBP1, NRL, IRF7, NEUROD1, SMAD3, ZNF580, ARNT, FOXP1, NANOG, TBX3, REL, IRF3, ESR1, NKX3-1, KLF3, IRF5, CEBPD, NKX2-1, EGR4, SMAD5, HAND1, MECOM, RORA, NHLH1, TCF12, MAZ, KLF9, FOXI1, MYCN, RELA, PAX3, SOX6, FOXO6, ERG, DPF2, PDX1, NKX2-5, POU1F1, SOX12, TCF7L1, SPDEF, TBX2, CBFB, NR2F2, RUNX2, NFIB, LYL1, EGR1, BHLHE40, NR1I3, ZBTB7B, FOSL2, NFKB2, ETS1, TFE3, HOXA2, REST, ZEB1, FOSL1, SREBF2, TAL1, MYF6, PAX5, ZNF282, YBX1, ZBTB33, SOX14, FOXG1, HELT
Column: mmc2.xlsx-UCvsCtl_downregulated-ID; mmc2.xlsx-UCvsCtl_downregulated-Gene_symbol

Genes (11): THRB, STAT5A, NFIB, JUND, TFAP2A, RELA, ETV1, NR3C1, FOXO1, DDIT3, HSF1
Column: mmc3.xlsx-PSC_UCvsCtl_up-Gene_symbol

Genes (17): NRL, SNAI2, NFATC3, NFATC1, MZF1, RXRA, POU1F1, NFATC2, KLF4, NR1H4, NFIC, MAX, NFATC4, MYC, CUX1, SOX15, MYOG
Column: mmc3.xlsx-PSC_UCvsCtl_dn-Gene_symbol

Genes (14): JUND, HSF1, RELA, STAT5A, NR3C1, DDIT3, TFAP2A, THRB, FOXO1, ETV1, NFIC, NFIA, NFIX, NFIB
Column: mmc3.xlsx-PSC_UCvsUC_up-Gene_symbol

Genes (21): HMGA1, HAND1, GLIS3, EOMES, ZIC1, FOSL1, ZBTB48, POU2F1, CDX2, ZIC2, HMGA2, AR, ZIC3, TCF3, GLI1, HDAC2, GLIS1, GLI2, GLIS2, RELA, GLI3
Column: mmc3.xlsx-UCvsCtl_up-Gene_symbol

Genes (11): PDX1, PAX5, TFCP2, RELA, MYOG, SRF, ESR2, RFX3, FOXO6, NKX2-5, CUX1
Column: mmc3.xlsx-UCvsCtl_dn-Gene_symbol

Genes (350): NR4A1, NCS1, PLCG2, SAA1, INPP4A, PIM2, APOBEC1, GAL, FPR1, AKT3, GJC1, SP110, GNAZ, FGR, CSF1R, DOK3, PEA15, CEBPB, BCL6, ELN, IL15RA, S100A8, REG1A, HIP1, CDKN2C, STING1, LAMC2, TNFRSF6B, ST6GAL1, RAB13, LIMK1, NCOA7, ASCC3, WWTR1, COL1A1, FKBP10, GSDME, VEGFC, FGF2, IL1RAP, SLAMF1, KLHL17, BTG2, NLRC5, PEG3, HIF1A, CD40, CCN1, GLRX, MSN, TWSG1, IRAK2, CSF3, LRRK2, CD38, FES, MMP3, ALDH1A2, TRIM29, FOXP3, IL2RA, LDLR, CX3CL1, SGMS1, ST8SIA4, MDK, ETV4, TPST1, S100A9, GLI3, JADE1, CCL2, PTPN12, MMP19, WASF1, PTPN14, MCM3AP, NCF4, TYMP, WNT2, MITF, SERPINB5, ITGA7, ATXN1, P2RY6, PLEKHO1, CACNA1C, ADAM19, PDK1, MAP3K3, ADM, ICAM1, ITGA5, FCGR3A, CXCL8, UBE2L6, WTIP, TNFSF14, INSIG1, SOCS3, TGM2, LATS2, MCL1, OSMR, RUBCN, MCAM, HYOU1, SNAI1, SPARC, CD55, FGF7, CXCR1, GGPS1, SPI1, TNFAIP3, PDE4B, FADS2, DCC, MYOF, PITPNC1, NUAK1, ADAMTS10, RFTN1, RND1, TSPYL2, PTGIR, GRHL3, SPP1, NRP1, PLK3, ASAP1, SNAP25, PRKCG, BHLHE40, COL6A1, RASGRF2, RASGRP1, AMOTL2, MMP25, BCL6B, CDH5, KCNA3, CEACAM6, SARDH, VCP, FSTL1, OSM, SH3BP5, SERPINA3, IGFBP5, RNF19A, PLEK, PLA2G7, ADAMTS1, MICB, AGT, PDGFRB, DLC1, COL6A2, INHBA, ATF3, TGFB3, CLDN1, CSF2RB, PF4, TNK2, MSX1, EPS8L1, PRKD1, FOSL1, RBPJ, MMP9, CLTCL1, PTAFR, CTSH, MGP, TRIM22, TNFSF15, HTR1B, PI3, PGF, S100P, JAK3, LCP2, APOB, ECSCR, BGN, RUNX1, SCUBE3, ZEB2, IGF2, CLDN2, RGS16, RHOQ, COLQ, PLXNA1, LYST, KPNA2, NOS2, RANGAP1, FLNA, MYO1G, KLF2, TFPI, CARD14, SPHK1, NFKB2, IL17A, MMP2, IQSEC1, ITGAX, UTRN, CD84, ERN1, S1PR3, SYT11, ALOX5, FCAR, CBX4, REG3A, PHLDA1, STXBP1, THBD, PIM3, DAPP1, STAT2, ANGPT2, TUBB3, CCN2, MDC1, ABCC1, MAD2L2, TUBB6, DPYSL2, LMO4, CFLAR, CBLB, CCP110, HIVEP2, AEBP1, ELK3, PPP3CC, PIAS3, UBASH3B, IRF1, FAM20C, TLR4, FRMD6, IFNAR2, TGFBI, APLN, TNFRSF10C, AGRN, VIPR2, MAPKAPK2, DUSP4, ITGB3, IL1B, PNOC, BACE1, CXCL1, LTBP2, SMO, IRF4, TNFRSF1B, PLAU, DUSP10, FLT4, ADAM33, PTPN1, NOD1, TUBA1A, CHI3L1, SLAMF6, SOD3, TLR2, ANGPTL2, PPM1F, MAPK12, SERPINE1, PTPN7, SERPINA1, IRS1, DNM1, IGFBP7, KSR1, PIK3R3, LPIN1, FURIN, ANXA1, RNF149, STX1A, AJUBA, SIK1, TWIST1, FBXW7, CCN4, CASP5, NEK10, ROBO4, PKM, PKN1, GREM1, ADRA2C, ALPL, MAP4K4, NFKBIZ, ZEB1, MMP14, MAP3K10, FBLN1, PLXNA4, CLCF1, WNT10B, NRP2, ME1, XAF1, STAT3, CDC25B, OGT, TYK2, GAS1, NCF2, NPHS1, PTGDS, SIRPA, MAPK15, NFAM1, IL1RN, ATF5, HDAC7, HDAC9, PML, TIMP1, TEK, IRAK3, TNC, MAPK11, CASP4, RAP2A, PCSK1, KCTD11, MAP3K8, SCD, PTGFR, VAV1, SNCG, HIVEP3, PDP1, BLVRA
Column: mmc4.xlsx-PSCvsCtl_up-ID

Genes (287): NCOA7, AEBP1, SNAP25, NPHS1, ZEB2, WNT10B, PCSK1, ERN1, ICAM1, DUSP4, MICB, MMP2, RFTN1, HIVEP2, NFAM1, NCS1, ATF3, SYT11, RNF149, CBLB, DLC1, GGPS1, PTPN7, SPP1, MSN, IRF4, PTGIR, ELN, GLI3, NUAK1, FAM20C, ATXN1, TIMP1, PTPN12, CARD14, SCD, SPI1, SPHK1, FSTL1, PLAU, COL6A2, NRP2, RANGAP1, BLVRA, CEACAM6, REG3A, PPM1F, MAPK15, FOSL1, MMP3, MAP4K4, TPST1, EPS8L1, PLEK, SOCS3, GAL, HTR1B, MCAM, RHOQ, NRP1, ANXA1, PLXNA1, CHI3L1, PDE4B, THBD, STX1A, SP110, PEG3, SERPINA3, DUSP10, RAP2A, PIK3R3, HDAC9, RUNX1, ASAP1, BCL6B, ETV4, TNFRSF6B, S100A8, FLNA, FKBP10, PLXNA4, COL1A1, MDC1, LRRK2, ME1, CCN4, CCP110, TWIST1, CLDN2, ADAM33, MYO1G, KLF2, IL2RA, AJUBA, GLRX, ALPL, MMP25, GJC1, TLR2, WWTR1, FCAR, CLDN1, TNC, GSDME, S1PR3, PI3, PF4, SLAMF1, ALOX5, PTGFR, ELK3, DCC, MSX1, CDKN2C, ECSCR, ITGA7, KLHL17, ROBO4, TNFAIP3, DPYSL2, FGF2, FCGR3A, CSF3, TNFSF15, BTG2, CBX4, INPP4A, SAA1, ADAM19, PIM3, PITPNC1, CTSH, BHLHE40, PDK1, IGFBP7, IQSEC1, DAPP1, PDP1, MMP9, CXCL1, ZEB1, TGM2, TNFRSF10C, JADE1, MCM3AP, MGP, NLRC5, SERPINA1, CSF1R, WASF1, CEBPB, SCUBE3, ALDH1A2, MMP14, PNOC, ATF5, SIRPA, RGS16, SNAI1, COLQ, FOXP3, CCN2, AKT3, IRAK3, DOK3, GAS1, ITGAX, RASGRF2, FES, XAF1, HYOU1, AMOTL2, TSPYL2, SERPINE1, P2RY6, ST8SIA4, ABCC1, HIVEP3, SNCG, STXBP1, TRIM29, MAPKAPK2, SGMS1, CD55, RND1, TRIM22, S100P, PEA15, TNFSF14, APLN, REG1A, CASP5, COL6A1, BGN, STING1, IL15RA, PKN1, TUBB3, LMO4, FGR, BACE1, MYOF, NOS2, FLT4, SERPINB5, CACNA1C, IGFBP5, ADRA2C, FRMD6, CD40, SLAMF6, UBASH3B, CASP4, NR4A1, SMO, RASGRP1, KCNA3, PTGDS, KCTD11, SARDH, GREM1, BCL6, APOB, MMP19, RUBCN, LPIN1, TEK, MDK, UTRN, PLA2G7, MCL1, PTPN14, CD38, IL1RN, PIM2, NFKBIZ, SPARC, TWSG1, LATS2, VEGFC, TNFRSF1B, LAMC2, TGFBI, TNK2, APOBEC1, LYST, CDH5, VIPR2, PTAFR, SH3BP5, ADM, LDLR, JAK3, FBLN1, RBPJ, PGF, PLK3, GRHL3, HDAC7, CD84, PLCG2, ASCC3, ADAMTS10, S100A9, SIK1, PLEKHO1, ANGPT2, RNF19A, ANGPTL2, TYMP, IGF2, PHLDA1, FGF7, WTIP, PKM, CLCF1, FADS2, ADAMTS1, OGT, SOD3, ST6GAL1, TFPI, RAB13, AGRN, FURIN, CCN1
Column: mmc4.xlsx-PSCvsCtl_up-Gene_symbol; mmc4.xlsx-PSCvsCtl_up-Name

Genes (155): DOCK1, CDX2, NDRG1, PHLPP2, NCKIPSD, CKB, WASL, RACK1, THRA, HMGCL, CRB3, VDAC1, GAB2, MAPK3, HMGCR, TRIM24, CALM1, EDN1, DOC2A, CYP4F2, LGALS3, FH, HSPA1A, ERBB2, CXADR, CUL3, NAA30, HAVCR1, ZBTB7C, GUCA2A, DDR1, KLRC1, GNA11, TGFA, MAOA, RALBP1, ZNRF3, EPB41L1, HSPB1, GRIA4, NBR1, PPARG, PADI2, PTN, KRT8, TOM1L2, PPM1A, P2RY1, PCSK6, EGFR, CYP2J2, TEC, HNF4A, NHERF1, LGR6, PRKACB, SDHB, STRADB, FAH, EFNA1, CEBPA, FZD5, CHST8, CFTR, FANCD2, ACOX1, LRRFIP2, EDIL3, CBLC, FOXL1, DDC, PYCARD, USP19, HHIP, VAV3, PCSK2, ANKH, LMTK2, PAK4, LGR4, SLC9A1, NELL2, ORC2, TRAF3IP2, PDE6A, TJP3, MPZ, LCMT1, LPCAT3, RRAS2, APBA1, PLCD1, FKBP4, CAT, CYCS, PRKG2, HMGA2, CHP1, PPP1R1B, RAE1, STOML2, PTGER4, RNF128, H3-3A, SLC16A1, MYO5B, TOB1, VLDLR, SIRT6, FTH1, CTSA, PEBP1, PHLPP1, NDUFAB1, CNTFR, SMAD7, DEFB1, HTATIP2, USP2, GRB7, PLXNA2, ACOT8, CD2AP, PPARGC1A, CDH1, FMN1, MAD2L1BP, VIL1, BSG, ESRRA, VIPR1, ACVR1C, STK38, PTP4A1, GRIK2, AIFM1, APPL1, BAD, FGFR2, ARHGEF5, CD9, FGFR3, CDKN2B, SUMO1, RNF139, BMP5, KLK3, TLN2, NTRK2, PTGR1, RPSA, RNF5, MED14, MARCHF8, UBE2A
Column: mmc4.xlsx-PSCvsCtl_dn-ID

Genes (129): CEBPA, FMN1, CNTFR, APBA1, ARHGEF5, KLK3, VLDLR, CBLC, PCSK6, TJP3, CKB, CFTR, EFNA1, GNA11, PTGR1, EPB41L1, PPARG, CDX2, CYP2J2, PHLPP1, PEBP1, NBR1, DDC, CTSA, USP19, RNF139, GRB7, ZBTB7C, KLRC1, FKBP4, CDKN2B, GAB2, NDRG1, DDR1, MPZ, HHIP, GRIA4, FGFR2, FH, RAE1, NELL2, PLCD1, CD2AP, BAD, FANCD2, DOCK1, RPSA, SLC9A1, EDN1, GUCA2A, ACVR1C, HSPB1, TOB1, PLXNA2, LPCAT3, PADI2, AIFM1, HTATIP2, PRKG2, CAT, ZNRF3, LGR4, DEFB1, ACOT8, USP2, RRAS2, MARCHF8, PPARGC1A, PTP4A1, ESRRA, PDE6A, ANKH, BSG, MED14, FOXL1, P2RY1, PPP1R1B, LCMT1, PTN, CYP4F2, MAOA, SIRT6, NHERF1, LRRFIP2, HMGA2, STOML2, HMGCL, FGFR3, MYO5B, DOC2A, VIL1, CXADR, CD9, NCKIPSD, PPM1A, RALBP1, ACOX1, KRT8, RNF5, NAA30, HAVCR1, TOM1L2, NTRK2, PCSK2, GRIK2, FAH, VIPR1, LMTK2, STK38, SLC16A1, LGR6, PAK4, BMP5, FTH1, LGALS3, TRIM24, CHST8, RNF128, PRKACB, PHLPP2, HNF4A, TGFA, EDIL3, ORC2, CHP1, APPL1, PYCARD, CRB3, PTGER4
Column: mmc4.xlsx-PSCvsCtl_dn-Gene_symbol; mmc4.xlsx-PSCvsCtl_dn-Name

Genes (57): CDKN2C, SLAMF6, CDC25B, NOS2, PIK3R3, PEA15, CCN2, CLDN1, MMP3, CXCL1, IL1RN, ITGA5, PIM2, REG1A, CD38, SERPINE1, INSIG1, PI3, SERPINB5, IL1B, INHBA, S100P, CXCL8, RHOQ, GRHL3, ANXA1, NEK10, RASGRP1, IGFBP5, ALDH1A2, NCF2, SERPINA3, HDAC9, PDE6G, TNC, FBXW7, HIF1A, FGF7, IGF2, SAA1, TNFRSF6B, TIMP1, SCUBE3, CDH5, IL2RA, MAP3K8, S100A9, RASGRF2, ELK3, CLDN2, SCD, ME1, DAPP1, VEGFC, BGN, S1PR3, GREM1
Column: mmc4.xlsx-UCvsCtl_up-ID

Genes (47): VEGFC, MAP3K8, SLAMF6, SAA1, RASGRP1, SERPINE1, SERPINA3, TNC, CLDN1, SCUBE3, PI3, PDE6G, CDH5, FGF7, SERPINB5, TIMP1, MMP3, TNFRSF6B, RHOQ, CD38, HDAC9, CXCL1, NOS2, DAPP1, IL1RN, ALDH1A2, REG1A, S1PR3, CCN2, BGN, GREM1, IGFBP5, PEA15, PIM2, SCD, ANXA1, RASGRF2, PIK3R3, CDKN2C, IL2RA, GRHL3, CLDN2, S100P, S100A9, ELK3, ME1, IGF2
Column: mmc4.xlsx-UCvsCtl_up-Gene_symbol; mmc4.xlsx-UCvsCtl_up-Name

Genes (10): HSPB1, WWP2, LTK, PTGER4, GEMIN4, SMAD7, FOXL1, GAB2, FOXO4, RALBP1
Column: mmc4.xlsx-UCvsCtl_dn-ID

Genes (9): FOXO4, GAB2, WWP2, LTK, PTGER4, GEMIN4, RALBP1, HSPB1, FOXL1
Column: mmc4.xlsx-UCvsCtl_dn-Gene_symbol; mmc4.xlsx-UCvsCtl_dn-Name

Genes (736): TNS3, PLCG2, IL6R, KLF13, PRSS50, EBF1, WRAP73, ANK1, CAPN2, GPAT4, SDK2, PRDM13, ROR1, DYSF, MAPKAPK2, NMNAT2, EMID1, NBEA, NPDC1, PDE9A, AACS, AADACL4, SLC38A10, EGFL7, DENND2B, WNT4, ASB2, PDE1C, MACROD2, GALNT14, NOX5, RIN2, CRTC1, PPCDC, NFATC2, PTPRA, ABCA2, CAND2, SATB2, RNF212, VOPP1, KRT8, LRRFIP1, CYB561, MEGF6, PRMT8, DCLK1, SIK3, SLC14A2, SLC6A3, GBA3, SH3PXD2B, CACNA1D, UNC93B1, IL22RA2, SBNO2, ADH1C, MXD3, PRDM12, ACADVL, PDGFC, FAM171A1, NEDD9, CRYL1, KAZN, ASGR1, RASA3, ERI3, RXRA, BTBD9, PODXL2, RPTOR, STARD13, LONRF1, POLH, IGFBP2, EIF3E, KIAA0232, NCOR2, MIDN, BANP, TNNT3, LEPR, NT5C1A, JAK1, RUNX1, MEAK7, TAOK3, SLCO3A1, PLAGL2, MCTP2, XKR4, DENND1A, TMEM119, CFAP161, NT5DC3, CYRIB, ZEB2, DNM2, SAMSN1, STAU2, PRR16, GRB2, CES3, SLC23A1, INSL3, TRIM31, CD70, NCMAP, KIFC3, TENM4, NLRP3, SLC35E4, RGS22, KCNQ1, SRPK2, EIF2B5, RARRES2, ELK3, PAPPA, FOXL1, GATA3, CACNB2, WNK2, FOXA2, IFITM10, CR1L, PGS1, CLYBL, PACSIN2, TMCO4, PLEKHF1, DCPS, ARHGEF1, MYO18A, TAS1R3, LRRC56, ATP7B, GPSM1, IL2RA, BARX2, LMTK3, ARRB1, CHST1, IL4R, KLHL40, METAP1, GRAMD4, ACOT7, FGFR3, SH2B3, ACOX3, PIK3R5, CCND3, MYOF, CRMP1, SIPA1L3, INPP5D, PRKDC, MAPK8, SH3BP4, BCAT1, MYO7A, ARHGAP22, ARHGAP26, FOXD2, BABAM2, ST3GAL2, CEMIP, TMEM184A, LMTK2, ZNF608, PDSS2, KCNMA1, RIPOR2, TRIM8, CALN1, RARB, FNDC3B, DOCK9, COL27A1, PRKCZ, PCSK5, NFIC, KMT5A, LY96, MARK4, EGFR, CD247, WWC1, CIT, TCF20, ZBTB46, SLC45A4, TMEM45B, TBC1D2B, LMO2, LRFN2, TBCD, WNT5A, SLC38A3, SMTN, DOCK8, MAD1L1, MICB, FMNL2, TAL1, NCAPD2, JAKMIP3, CARD11, HNRNPM, TTBK1, RTN4R, PAX9, ELAVL2, TRAF3, TFAP2D, FBLN1, STOX2, DLGAP3, MAP2K2, ITGA6, ST14, TELO2, DNM1, LMF1, MCTP1, KLF4, TNK1, DES, CBL, DLX3, PRKN, PPM1N, CNGB1, ASAP2, BCL11B, LRRC14B, LFNG, CACNA1C, IRF8, MCHR1, PRDM16, BHLHE23, RPS6KA2, EREG, EDAR, SCNN1B, TBC1D16, CFD, NOTCH4, RAD51B, ATP6V1H, DNAAF5, RMI2, PKD1, FYN, NOX3, PTPRM, SOX14, TENM2, PLEKHA6, TTYH2, FRAT1, FOXK1, RSPO2, DPYSL2, PARP11, AJAP1, ERICH1, TMEM132B, LAPTM5, TMEM175, RHOH, ZNF710, DLC1, IGF1R, IGDCC4, TENT4A, FGD6, CCK, ZFPM1, LRRC71, RGS3, FA2H, LCA5, GRK5, RNF130, QTGAL, GABRB3, UCN, CD48, SYNE3, ICA1, CDC42BPB, PLCL2, TRERF1, MECOM, PDE10A, SYT2, RAB40C, NTSR2, DNAH11, GMDS, DAP, ARAP1, SLC6A2, UNC5D, RAF1, TRAPPC10, NELFA, SIPA1, VTI1A, PMEPA1, BAHD1, CTNNA2, PCBP3, COQ8A, KIF26B, WDR4, CDK2AP2, PRKAG2, GAK, AHRR, STON1-GTF2A1L, GAL3ST2, APC2, FMN1, WT1, TRPC6, ELANE, PAPLN, AKAIN1, LATS2, PRKAR1B, SBF1, PTGS2, DAPK2, GRWD1, TIAM2, GRAP2, IRAK2, GPR149, GNPTAB, CCN4, RFLNA, ZFHX3, CDYL, BMPR1B, STAB1, CALD1, CBS, RAB20, ANKRD44, CNMD, GZF1, CHCHD6, PPP2R5E, ZNF560, RANBP3, TNS1, EBF3, CELSR1, DRC8, ANKRD55, FANCA, LIPC, ZMIZ1, GPR20, ZNRF4, ADAMTSL2, PDE6B, TLR1, TGFBR3, ABCA13, ATP10B, GFOD1, TRRAP, TOX2, VAV2, RFX1, ZBTB7C, ONECUT2, INTS11, SPC24, ADGRE2, LOXL2, KAZALD1, TXN, SLC2A3, CAMK1D, STK3, COX6A2, SMYD3, PAH, ATP5F1E, KIF5C, ST3GAL5, COL5A1, CDC34, RIMBP2, MYO3A, RGR, CTBP1, RYR1, CHST3, CKAP4, TRIO, DYM, DPF3, RFT1, LCP2, GCC1, DENND1C, LYST, SHANK2, APBB2, NIBAN1, KCNN4, PRDM11, KCNQ2, SLX9, CTNNBL1, AGAP1, HPCAL1, IL1R1, FOXB2, PIK3AP1, MNT, SMPD3, REM1, TECTB, ZNF438, NHSL1, GLI3, BTNL9, ADAMTS10, GALNS, RREB1, RPH3AL, FOXO3, GLB1L3, SLC24A4, FGR, TMPRSS2, VAC14, NFATC1, FAM107B, PTH1R, RAB3IL1, NTF3, VASP, SCARA5, MCF2L, NHLH2, ADCY7, CTNNB1, CSMD1, ZNF704, TFF1, PTPRN2, USP12, CAPN5, SRPRB, RCAN1, GXYLT2, SFMBT2, KLHL6, SPSB4, SDHD, RALGAPA2, PXDN, LRP5, FRMD4A, UBIAD1, IL17REL, KCNJ15, PHOX2B, HLA-C, B3GNT7, LSP1, HECW2, PAX2, LTB4R, HUS1, MBP, PPP1R16B, ETV6, INPP5A, KIF19, SMOC2, TAFA5, PPP1R13L, ISM1, NPTN, ABR, NOTCH1, KIRREL3, HOXB2, WDR27, PEMT, VPS9D1, CLEC16A, ATG9A, SSBP3, TSPAN18, ZBED4, NDUFA10, PLXNB1, TECTA, PKIG, IL1RAP, ADGRL2, KCNS1, OSBPL10, TRPM6, CCDC149, PAQR8, PCED1B, KLHL29, ARHGAP23, CSF2RB, PITPNC1, P2RY2, MPST, PIP5K1B, PITX2, ADGRD1, RNF220, TP73, FSTL4, ZNF835, SPO11, MTCL1, PXN, CAPN12, USP36, NR2E1, LRRTM4, ASAP1, XYLT1, CRYAA, ZHX2, JPH3, GRID2, OLFML2B, SEPTIN9, SYT15, TRIM14, WNT9B, APBA2, ECHDC3, APP, CIAPIN1, ABL1, COL12A1, TMEM11, TRIM25, RAI1, CDH4, GLIS3, BAIAP2L2, LDLRAD3, CCDC88C, DIDO1, GRIK2, SPIRE2, TTC6, TERT, PIEZO2, TEX35, SLC25A21, EHD1, SOX17, SYNJ2, FBLL1, DIP2C, GATA4, BCL7A, DMBT1, TMOD1, USP10, ANO1, DOC2B, MARCKS, FBRSL1, NYAP2, RSPH10B, IRF7, PDE4D, RHBDF2, GNG7, FOXP1, TPPP, GPBP1, ETS1, SLC9A9, PLEC, FAM20C, NOL4L, TCP11, IQCN, ABCB9, LY6H, AXIN1, TRAPPC12, GRM4, ARHGAP35, CAVIN1, CCDC85C, PRDM6, SMAD3, CCR3, PDE4B, SP8, ARID5A, WDFY1, MSI2, TGFBR2, TBX4, TULP4, PTGER1, SLC16A5, GPRC5C, KIAA1217, PPARD, PDPN, FAT1, PRICKLE2, CDH13, FARP1, TMEM74B, SH3PXD2A, TRAPPC9, TPD52, MTHFD1L, MN1, SDC1, STK11, MTUS2, MTUS1, LTBP2, ADTRP, LPP, STK24, ABCG1, SLC1A7, PAK4, WNT3A, GRM7, LPGAT1, SPIRE1, MGAT4A, TERF1, CRACD, COL4A2, CSF1R, SSU72, SCFD2, NKX2-3, SNX10, CAMTA1, ITPKB, CSMD2, GTF2IRD1, SECTM1, CACNA1H, FOXP4, IGFBP5, SH3RF2, TNFAIP8, ATF1, EPAS1, DCDC2, CRHR2, C14orf39, OCA2, REXO1, TIE1, TMEM179, CACNB4, SUFU, TLX2, WNT3, CLIP2, CYP26A1, KCNN3, CERS3, DCDC2C, KRT7, HUNK, PHF11, KLHL17, DUSP22, RAP1A, ZNF232, FRMD6, CES1, ABHD17A, NFIX, NLRC5, ZBTB7A, TBC1D30, KIAA1614, GLI2, HOXA2, ADAMTS2, NCBP3, PKP1, DNAH10, STK39, RBMS3, ZDHHC11, IKZF1, CTBP2, LHFPL2, THADA, IGF2R, TANGO6, ZNF365, PROB1, ROR2, GPC6, EZR, TAS1R1, GPR35, CMKLR1, HIVEP2, PREX1, TRMT6, DBNL, EXT1, OSBPL3, ANPEP, FAM8A1, GPRC5B
Column: mmc5.xlsx-UC_CTRL_DMRs-overlapping_genes

Genes (60): C14orf180, DYSF, QTGAL, AHRR, METAP1, TIE1, WNT5A, WNT1, CAMTA1, CBLC, TNS3, FZR1, KIAA1614, SLC14A2, CDH4, RPL26, PRKACA, NLRC5, OMP, TMPRSS2, DAP, SLC16A5, MACROD2, CSF2RB, BMPR1B, MTCL1, IL23A, PLEC, DCLK1, DOCK9, COQ9, MN1, CEACAM16, PABIR1, SLC35E4, TNNT3, FABP1, AQP5, KIAA0513, CSF1R, FAM107B, ADGRE2, CHRNB4, PPP1R12C, TRMT44, MAT2B, MYO7A, CKAP4, IRF4, GXYLT1, SYNE3, SEPTIN9, LY96, KLHL38, RAP1A, ADGRD1, IRF1, RIN2, FRMD4A, LCMT1
Column: mmc5.xlsx-UC_CTRL_DMRs-annot_symbol

Genes (742): PAQR9, EDAR, CA5A, SDK2, CLIP2, LRRC8A, PGLYRP1, ATP8A1, IL11, TTYH3, PRR35, CAMSAP3, MYO1E, ZNF71, ARHGAP15, IGFN1, PDIA5, RGS18, SSTR5, UQCC1, REC8, SRPRB, TENM4, KIAA0513, CLYBL, COL4A2, ATF6, PRKCB, LCP2, GLIS3, TST, NELFA, ITGB4, SH3PXD2A, SMPDL3A, SNX10, RPS6KA2, RORA, TGFBR2, ZNF775, PIEZO2, FBLN7, LHX4, KLHL6, TBXAS1, AGK, TSPAN3, CCDC63, NLK, MDGA1, HAND1, AFF1, CTBP1, TMEM51, MAP3K14, RGR, CARD11, FYCO1, COL12A1, BABAM2, ARID3A, HYDIN, ABCC4, NFATC1, ZBTB38, ZNF354C, LSP1, PIGZ, ZBTB4, DLC1, TMC5, GXYLT2, ERGIC1, POU6F2, KRT19, INTS1, CCDC88C, USP12, CBLN1, BIRC7, SLC37A2, SRGAP1, PIP5K1B, LDLRAD3, RAD52, MYO7A, SIGIRR, RESP18, TXNL4A, MCF2L2, BMF, AHDC1, ITGA6, COL25A1, METRNL, SAP30BP, UBE2J2, KCNK3, FNIP2, SYCN, TARS3, REXO1, PDXK, ZNF469, ANO1, SUSD1, CYB561, PDE4D, RTN4RL1, PIK3R5, SLC14A2, ASS1, ADGRG1, PAPPA, CREB5, CSMD1, DAPK1, STAU2, DCAKD, CABIN1, DCLK1, SLC37A1, PLXDC2, ALPI, PSMB8, CDH20, EMID1, MYH9, EHD3, PMM2, ESYT3, PSMC1, ACAP1, PALS1, TBC1D16, RUNX2, SEPTIN9, FBLN1, LPP, ACVR1C, MN1, PPP4R1, LILRB1, JPH3, RHOH, TMEM120A, ATG4B, DSC3, RBPJ, KIF1B, BCL2L11, SMPD3, TCF20, NAPRT, IRF2, DIP2C, CHI3L1, KCNQ1, BCL9L, STARD13, MAML3, DGLUCY, TEAD3, PBX1, RCAN1, ASAP1, TSNARE1, ATP2B2, ACSF3, NCALD, CBX8, GTF3C1, DNM3, ACSS1, IARS2, CBFA2T3, ZNRF4, DYSF, NRN1, XKR4, CDH13, STOX2, GPM6A, INPP5F, WDR1, WDR27, DENND1C, NLRC5, NIPSNAP3A, LTK, MARCHF10, FOXE1, EBF1, JAK3, SPRED2, GRK5, LRRC14B, MYO9B, FOXA1, FLOT2, OTX1, GRM7, IGFBP2, KATNIP, B3GNT9, LRFN2, BCL2, PMPCA, CELF5, GBA3, SEMA6A, ABLIM1, L3MBTL3, DOCK10, CSF1R, STK32C, TAF4, SND1, ADGRD1, ANAPC16, PKHD1L1, CACNB1, WRAP73, DNAJC5, AHRR, SLBP, MGAT1, AFAP1, DPPA5, SLC38A10, KDM4B, TNFAIP8, BTBD2, NAV2, ACTN1, PLCD1, TRABD2A, POU2F2, DOCK9, TAL1, PLEKHA2, OTUD7A, ZNF598, TTC9, KIRREL3, CRY2, MTCL1, TECPR2, VAT1L, NUAK2, FAM163A, SLC32A1, VAC14, CCDC85C, OPCML, PHRF1, TANGO6, ADGRE2, WDPCP, LPIN1, BRME1, TTC7A, PITPNC1, XXYLT1, CSNK1G3, HAL, DGKD, RAPGEF5, RAC2, LAPTM4B, PITX2, GNAI2, GNPTG, HIVEP1, ERCC1, BFSP1, KLHL5, ETNK2, TTBK1, KLHL17, TMEM123, SLC38A1, SULT2B1, SLC7A5, DNAH11, ACVRL1, CHD9, OVOL1, ROR2, MMP14, GRIN1, ZNF366, GRID2, CRTC1, ISM1, ERG, TMEM171, ST3GAL5, ALK, CCNP, MAP2K6, FARP1, DUOX2, CCDC149, LINGO3, CNIH2, MRPS35, CRISPLD2, LYPD6B, TMEM44, NKX2-4, DAB2IP, SIX3, ADAMTS8, MTHFD1L, NFIA, CACNA1H, NXN, PLXNA4, SLC12A7, SCARA5, SCFD2, APOB, PPP1R10, RAD51B, COL20A1, SIX1, JAZF1, TBC1D30, STK10, PCED1B, XYLT1, HDAC4, HUNK, ANKRD11, EBF3, TULP4, KHDC3L, NKX2-3, CCL4, SMIM11, DENND1A, HECW2, PRDM13, RAB11FIP1, LINGO1, GHRHR, MBOAT1, GPSM1, TRPM6, TSHZ1, HRH1, TBX18, RREB1, RAP1GAP2, MEGF6, GLB1L3, SCGN, STK39, PALLD, SLC44A1, PDE4B, ASPHD2, DMXL2, ABR, EEPD1, TNS3, GRWD1, FOXP4, HELT, FANCA, NCOR2, PTPRF, AGPAT3, MYT1L, ZNF652, EHD1, ARHGAP23, TNIP3, SPMIP4, DLG5, RBM38, ACOX3, SAMSN1, PRX, KCNQ2, BTBD9, ABTB2, PPM1L, ELL, TSPAN14, RPH3AL, MAPK8, TGFB1, CMTM7, MRPL23, HIPK2, NMNAT2, KSR1, ICA1, PPP6R1, PRMT8, EMP1, CD6, CRYL1, SPIRE2, SACK1F, TRAK1, MAPK8IP3, ZBTB7B, HDAC9, ZNF208, ARID1B, NEK6, TARS1, IGF1R, ZNF83, HPCAL1, SRCIN1, BCL11B, SPSB4, BRI3, MLLT1, COL5A1, PLEKHA7, ZC3H4, FSTL4, NPY, URAD, ADAM10, AGPAT2, GALNT2, ADK, ROR1, PTPRN2, GFOD1, TAFA5, ATN1, ZC3HAV1, GPD2, SBF1, PAPLN, CROCC, LTBP3, RBFOX3, LIPC, GPRC5C, MICALL2, RRBP1, THOP1, VOPP1, IL4R, CDK6, CCDC184, GRIK2, PNPLA1, KIF5B, DYNC1I1, COL6A1, SMYD3, AURKAIP1, SH3BP4, ANKRD30B, FHDC1, BCAT1, SVIL, ZBTB7C, EEF1A2, TRAF7, CCSAP, PLCL2, SATB2, PDE1C, SLCO5A1, MAN2B2, ZMIZ1, RGS3, EGFR, SH2B3, SLC10A7, HLA-DMA, PSMB7, SLC9A2, GAL, LATS2, NECTIN1, COA1, TSPAN8, SLC3A1, SRGN, PKLR, PTPN2, ITPR1, EPHA7, SERINC5, CFAP46, GALNS, GALNT3, SPTBN4, SLC45A1, CTBP2, HECW1, RALGPS1, ERC2, MBP, ARHGEF7, TRRAP, EPHA8, SERPINE2, ACOT7, DEAF1, CYP4X1, BCAS3, CNTN4, COL18A1, MACROD2, FGR, RAVER1, OTOP3, ARHGEF10L, RNF19B, LMO2, KBTBD13, KLHL29, FRAT1, ABCB9, ADAM12, ATP8B1, FANCC, NIBAN1, CD69, DOCK8, TTC22, SLC46A2, BMPR1B, DPEP1, ARHGAP26, LRRTM4, CD58, NOL4L, ADAR, PRKCH, H3-5, SLCO3A1, IKZF1, PCSK5, PRR12, COL11A2, BCAR3, ST14, ZEB2, GPRC5B, ZNF827, ELK3, RAB34, PRKN, CNNM3, SLC9D1, TRAF3, ANKRD44, MGAT5, DAPK2, ASAP2, SPPL2B, CYRIA, SETX, RYR1, JAK1, LMTK2, ARRB1, AUH, SCN4B, PTPN3, PLEKHA6, KIF2A, MAN2A1, TBC1D24, PACSIN2, PXT1, RUNX1, MCTP1, CCN4, CHCHD6, HTT, IQCN, LAMA5, PLXND1, KL, AQP6, GALNT14, UNC93B1, IL15RA, RNF149, FOXG1, FAM107B, IGFBP5, ZNF667, MNDA, RARB, C3orf52, KCNT1, TNFRSF1B, KCNC4, HOXD3, ADGRL2, GATD3, ANKMY1, CCNJL, RHBDF2, SEMA4B, PITPNM2, ZNF385D, PPL, CDC42BPB, NMD3, ST6GAL2, SLC1A7, TDG, PAPSS2, RTN4, TBC1D1, ARMC9, IQSEC1, STEAP3, SOX17, FMNL2, RANBP10, SETD1B, CACNB2, CNNM2, DLGAP2, PNKP, GMDS, MAP2K2, CNMD, TMEM132B, ARFGAP1, HEG1, PAQR5, MME, IGF2R, CDK9, NYAP2, RASA3, BACH2, CAMTA1, RAB31, THRA, PRKAR1B, PDE10A, SPG7, CSMD3, TRMT6, GAK, FOXK1, SEMA6B, ATXN1, CDH4, ZNF148, RIN2, ESRRB, QTGAL, FRMD4A, VMP1, SPPL3, WDR24, GRM4, LFNG, FYN, AHNAK2, STARD5, RAF1, MTCL2, FAM13A, EXD3, FOXP1, SSH1, PAH, ABL2, TNS1, CACNB4, EIF4EBP1, DKK3, ZHX2, SHANK2, CYTH1, ADAMTS13, MIER2, SLC2A5, PRKCA, NAALADL2, XKR6, HIVEP3, KMT2A, MCAM, SRL, FNDC3B, PTCRA, PDPN, ENSA, MGA, UTRN, BMP6, PHF21B, SDF4, ARHGEF3, LRRC2, TTC34, APBB2, SYNJ2, EPS15L1, SYNE3, DNM2, ZFHX3, PTK7, FIBCD1, TNFSF10, ITPK1, SLC18A2, NIBAN2, TUBD1, APBA2, PACRG, FHIP1A, INPP5A, BAG3, MAD1L1, UQCC2, SFMBT2, SLC45A4, CCDC6, PAK4, LRP5, RASIP1, COL23A1, CAND2, CPNE5, BNIP5, GLI3, TNRC18, SLC75A1, NTF3
Column: mmc5.xlsx-PSC-UC_UC_DMRs-overlapping_genes

Genes (69): PLEKHA2, OVOL1, FYCO1, SEPTIN9, LILRB1, SWSAP1, ASCC1, HIVEP3, SEPHS1, AHNAK2, BIRC2, SYNJ2, SH3BP4, SCN4B, TSPAN3, BCAT1, DOCK8, CEACAM16, PABIR1, RHOH, NLRC5, BIRC7, GRM7, VAC14, ANO1, CAMTA1, FAM107B, TMEM44, TMEM33, CRYL1, CCL4, GNA13, GXYLT1, ADAP1, RNF145, PPARGC1B, FRAS1, ST14, ETNK2, MACROD2, MCAM, PPP1R12C, BCL9L, LIF, MYO7A, MN1, NMNAT2, CACNB2, ENGASE, CABIN1, PRMT8, PDE4B, NYAP2, BMPR1B, ANGPT2, SLC67A1, TAP2, FRMD4A, SPTBN5, PDE4D, RPS6KA2, SDK2, DOCK9, SPIRE2, DCLK1, CAAP1, RGR, CSF1R, APBB2
Column: mmc5.xlsx-PSC-UC_UC_DMRs-annot_type

Genes (534): RAP1A, CIT, INPP5A, CD247, ATG7, RAPH1, ACTN1, EDIL3, SBNO2, GNPTG, PTP4A3, MAN2B2, SLC7A1, PTPRT, FOXP4, RHOG, SLC2A3, LIN52, GAD1, NOX5, PLCB2, ST3GAL2, SLC22A23, FHDC1, SSU72, RGS12, FAM178B, UBE2J2, RSPO2, TMEM132B, MSX1, LCP2, ARMC9, EIF2B5, RORA, CRMP1, FAM163A, CARMIL1, CYP27B1, RNF126, FANCA, MOV10L1, ANXA11, AXIN1, APC2, ZNF516, DPF3, CDC42EP4, FNBP1, MEGF8, SLC14A2, FOXI2, SALL4, KCNQ2, STK10, DNAH11, TMEM121B, INSR, RIN2, TASP1, ZNF521, MAST1, COPS6, PUM3, CHCHD6, VOPP1, SERPINF2, LATS2, C1QTNF1, TNFRSF1B, DOP1B, ZNF560, LRRTM4, LRFN2, HCAR1, ADGRD1, AGO2, SAMSN1, ANKRD9, UROS, RAPGEF1, SDK2, CDC42BPB, MBP, UBE2E1, MEGF6, KIAA0513, B3GALT4, PAK4, PLEC, LY6H, PRRC2A, KLHL35, PDE4B, C11orf68, RGS22, TBX3, TOX2, ISG15, KIRREL3, TMEM238, SPSB4, PASK, CAMTA1, CLIP2, TBC1D8, TRAF2, AVPR1A, SLC39A4, CSMD1, SUSD1, ZNF865, ROR2, TRIM14, CSMD2, LAYN, TNS1, MACROD2, ADGRA1, SGTA, PTPRJ, MPRIP, CCDC88C, SIGIRR, CFAP92, STK39, AGK, CAND2, LETM1, GPR35, TRAPPC9, TMEM51, KIF26B, PTX4, COL4A2, CLYBL, NRP2, S1PR5, DLC1, PITX2, NLRC5, ZBTB7C, LMO2, IL2RB, EN2, PDE4D, LMF1, LZTFL1, PIGU, TTYH3, TNIP1, IAH1, PIP5K1B, ATAD1, MDN1, ITGAE, EFHD1, CACNB1, SOWAHA, CNTFR, RUNX1, SLC25A1, MEF2D, NUBPL, ACOX3, LRP1B, PACSIN3, TRPM5, DYSF, CLEC1B, RHBDF2, GTF2IRD1, SEPTIN9, CNNM4, SLC38A1, LTBR, OSTM1, DENND2B, SYNJ2, SCFD2, PCBP3, EVL, LRRN4, RTN4RL1, LHFPL2, ABCC4, RARB, PARD6A, LRP5, SLC5A10, LPP, MIER2, XKR4, CCDC63, SRRM2, LHX4, MAD1L1, CACNB2, DMRTA2, SLCO3A1, LTBP2, BTBD9, COLGALT2, PIEZO1, SH3GL1, NYAP2, NTF3, PPCDC, MTCL1, PABPC3, ABCB10, IRF2, CACNB4, PLCD1, AOPEP, ACOT7, COL20A1, GLIS3, PRDM13, ZEB2, COLEC11, RRBP1, PSMC1, ABLIM1, ZNF438, RTEL1, CSF2RB, CACNA1H, PTPN2, CHST2, SNX18, BCL11B, RASA3, RTKN, NLGN2, PRKCA, PARP14, SH3TC1, DGLUCY, PITPNM2, HLCS, CCDC6, GAS2L1, OCA2, RYR1, USP12, RSPH10B, ZFPM1, TJP1, FIP1L1, MRPS25, TRPM6, ETS1, GPR65, PRAG1, NFATC1, STRN3, GRID2, SRPRB, C21orf58, WHRN, SYNE1, NSMCE2, ROR1, RESP18, SVIL, PLXNA4, CIDEA, SCNN1B, CAVIN1, NMNAT2, MKLN1, PACSIN1, SH3PXD2A, STARD13, CES3, SATB2, LRMDA, CDH4, DNMBP, ARPP19, PITPNC1, ZNF467, JPH3, PLD1, VASP, PTPRN2, KCNQ1, GFPT2, EFCAB13, GPR25, RAD51B, ANO1, PARP10, ITGB2, SETX, ABLIM2, APBB2, CCDC149, PRDM12, HBEGF, ULK2, CDK5R1, RXRA, CDK6, SMAD7, STOX2, BRD9, CNMD, DAB2IP, PAPPA, CACNA1A, SLC35E4, SIM2, EHMT1, PDIA5, DCDC2C, ARHGAP22, FNDC3B, FBXL5, PRKCZ, ST8SIA3, TMC5, SLC1A1, GRM7, GATAD2A, CHRNB2, DGKZ, SLC45A4, AHNAK2, COL9A3, CTNNBL1, BFSP1, SDR42E2, FYN, RBFOX1, GRK5, ECE1, SORBS3, KLF2, ADAM12, UPF1, EREG, STC2, SLC25A21, ZFHX3, BIK, BANP, MCTP2, NEURL4, EBF3, KLHL40, IRS1, FSCN1, SYCP1, TPD52, FOXC1, OLFML2B, CD44, RPS6KA2, SYT13, GNAL, ARRB1, SHROOM3, PITX1, IGF2R, SDS, NFATC2, SSBP3, TULP4, HPCAL1, RIPOR3, CSNK1G2, PCSK5, RHPN2, EML1, RUBCN, MBNL2, ZNF555, MYOM2, MAML2, PREX1, HENMT1, CELSR3, NR6A1, EPHA10, BCL11A, NPDC1, PMEPA1, NXN, PRKAG2, SPDEF, C1orf116, PLXNB2, ZNF611, UBAC2, SOBP, DOCK9, PRMT8, SLC12A7, PDE10A, NLRP3, SFMBT2, PIEZO2, TMC8, SARDH, PPP1CA, UNC79, IRX2, PIK3R5, PDX1, GLIPR2, MAP7D1, SAMD4A, EPAS1, TRAF3, COASY, KLHDC7A, DCLK1, TBC1D30, RANBP3, TSPEAR, COL12A1, CRYL1, NCOR2, RIN3, PTGFR, CABIN1, ZHX2, GLIS1, CNR2, RNF144A, LAMA5, SRL, DUSP22, LMX1B, ABR, SPG7, FBRSL1, PTPRF, ERG, GALNT6, GNG7, IKZF1, BOC, SLC38A10, LDLRAD3, SH3BP4, SLC5A2, SYNE3, PLEKHA6, PTPN6, GMDS, GRIK2, ICA1, ARID3A, TLX1, EXOC3L4, TSNARE1, MFSD6L, SNX25, PXDN, MN1, FRMD4A, GLI3, COL23A1, CCDC85C, PRR16, MDC1, COL18A1, PPFIBP1, RAPGEFL1, ELOVL6, FOXO3, SNX10, GABBR1, NAALADL2, CYTH3, SMPD3, RALGPS1, COLQ, BCL7A, TFDP1, NRXN2, TRADD, PRDM14, AHRR, RAC1, TAFA5, EHBP1L1, MMRN2, FOXJ1, FARS2, CMTM7, TRABD, GALNT13, MVB12B, APBA2, LAX1, IGF1R, PROM2, BRD1, APOB, CRTC1, ACADVL, LDLRAD4, IL6R, EML6, EXT1, EPB41L4A, SMG6, GBA3, EPS15L1, EGR1, SMYD3, MTHFD2L, MAPKAPK2, RXFP1, ATP6V1H, FLNC, THADA, RNF150, NFIX, TRAPPC12, MCTP1, STAU2, TMPRSS4, DOCK8, ELAVL4, CAPZB, ADAMTS10, FOXL1, RELL1, TNS3
Column: mmc5.xlsx-PSC-UC_CTRL_DMRs-overlapping_genes

Genes (35): RNF145, EFNA2, BIRC7, FGR, RAP1A, AHRR, ANKRD9, KCNH7, CLEC12B, MARVELD3, RPL26, DYSF, NUDT4, IGF1R, TRAF5, RIN2, COLQ, NT5C2, APBB2, FOXO3, ST14, ACOT7, AHNAK2, PITPNM2, DLG4, INPP5F, MGAT1, RPS6KA2, FYN, BCCIP, PLEKHA2, FSCN1, CABIN1, MEF2D, SEPTIN9
Column: mmc5.xlsx-PSC-UC_CTRL_DMRs-annot_type

Paper: PMC11815658 (part 2 of 2)
